Paper: PMC10734174 (part 1 of 2)
Source: Rummagene, which extracts columns of genes from supplementary tables. Genes are given as human symbols even where the study used another organism, and not in the table's order.

Column: 12864_2023_9896_MOESM4_ESM.xlsx-vennData_LFC1-WGCNA_module
Caption: and 2090 key module genes. As shown in Fig. 5A,36 IRDEGs were identified—Supplementary material **4**  Additional file 4
Genes (1744): AARS2 ABCA1 ABCB1 ABCD1 ABCE1 ABHD14B ABL1 ABLIM1 ABTB3 ACAA1 ACACB ACOT9 ACOX2 ACSL1 ACSL3 ACSL4 ACSS2 ACTR10 ACTR1B ACTR5 ACVR1 ADA ADAM17 ADAM28 ADAM9 ADAMTS2 ADARB1 ADCK2 ADCY3 ADCY4 ADGRE1 ADGRE3 ADGRG3 ADGRG5 ADHFE1 ADK ADNP AFF3 AGK AGMAT AGPAT2 AGPAT5 AGTPBP1 AGTRAP AIG1 AIRIM AK5 AKAP11 AKR1B1 AKR7A2 ALCAM ALDH18A1 ALDH1A1 ALDH9A1 ALDOC ALKBH8 ALMS1 ALOX15 ALOX15B ALOX5 ALOX5AP ALPK1 AMD1 AMOT AMPH ANK3 ANKMY1 ANKMY2 ANKRD33 ANKRD36B ANKRD44 ANKRD46 ANKRD55 ANKS1A ANXA1 AP3B2 AP3M2 APEX1 APH1B APOBEC3D APOL3 APRT AQP3 ARGLU1 ARHGAP10 ARHGAP12 ARHGAP24 ARHGEF11 ARHGEF18 ARHGEF3 ARID2 ARID3A ARID5A ARK2C ARL11 ARL2BP ARL4C ARL5B ARMC1 ARMCX5 ARPC3 ASAH1 ASB7 ASF1A ASGR2 ASPH ASTE1 ATF6 ATF7IP2 ATG3 ATG7 ATIC ATL3 ATM ATOX1 ATP10A ATP13A3 ATP2B1 ATP2C2 ATP5MF ATP5MJ ATP6V0A2 ATP6V0D1 ATP6V0E1 ATP6V0E2 ATP6V1C1 ATP6V1E1 ATP8B2 ATP8B4 ATXN7L3 AUTS2 AXIN2 AZI2 B3GNT2 B3GNT5 B3GNT8 B4GALT4 B4GALT5 BANK1 BASP1 BATF BAZ1A BBS2 BCAS4 BCAT1 BCKDHB BCL11A BCL2 BCL6 BCL9L BCOR BCORL1 BDP1 BEX4 BIN1 BIRC3 BIVM BLK BLOC1S1 BMS1 BNIP2 BRI3 BRSK1 BST1 BTAF1 BTG1 BTLA BUB3 C1GALT1C1 C1QA C1QB C1QC C1RL C1orf122 C1orf162 C4BPA C8orf33 C9orf72 CA5B CAB39 CABIN1 CACNA1I CACNA2D2 CACNA2D3 CACNG6 CAMK1 CAMK1D CAMK2D CAMK2G CAMK2N1 CAMK4 CAMKK2 CAMSAP1 CAP1 CAPG CAPN3 CAPN7 CAPZA1 CAPZA2 CARD6 CASK CASP4 CASP5 CASP8 CASP9 CATSPER1 CBLL1 CBX5 CBX7 CBY1 CCDC14 CCDC17 CCDC25 CCDC66 CCDC91 CCDC92 CCNB1IP1 CCND2 CCND3 CCPG1 CD160 CD274 CD300C CD300LB CD36 CD44 CD47 CD55 CD58 CD59 CD63 CD69 CD82 CD84 CD99 CDA CDADC1 CDC14A CDC16 CDC23 CDC42EP3 CDC42EP4 CDC42SE2 CDK10 CDK5RAP1 CDKN1C CDKN2B CDKN2C CDKN2D CEACAM21 CEACAM3 CEACAM4 CEBPA CEBPB CEBPD CEMIP2 CENATAC CENPK CEP290 CEP63 CERT1 CFAP410 CFAP68 CFD CFLAR CFP CHCHD1 CHD3 CHD6 CHIC2 CHMP7 CHST12 CHST7 CHSY1 CIB1 CILK1 CIRBP CLASP2 CLC CLEC10A CLEC2D CLEC4E CLEC5A CLEC7A CLIC1 CLIC3 CLIC4 CLIP4 CLSTN1 CLYBL CMPK1 CNIH4 CNNM3 CNOT7 COG2 COL17A1 COL7A1 COQ8B CORO2A COX15 COX7A2 COX7B COXFA4 COXFA4L3 CPA3 CPD CPEB4 CPVL CR1 CREBZF CRIP2 CRISPLD2 CROT CRTAP CRY1 CRY2 CRYZ CSGALNACT2 CSNK1G2 CST7 CSTA CTDP1 CTDSP2 CTDSPL2 CTPS2 CTSD CTSO CTSZ CUEDC1 CUX1 CWF19L2 CXXC5 CYB5D1 CYB5R1 CYBC1 CYFIP2 CYP2U1 CYP4F12 CYP4V2 CYYR1 DBP DCTD DCTN4 DCUN1D3 DDAH2 DDB1 DDX10 DDX18 DDX24 DDX27 DDX31 DDX46 DDX5 DDX55 DEGS1 DENND11 DENND2C DENND2D DENND3 DENND4C DET1 DEXI DFFB DGAT2 DGKA DHCR7 DHRS13 DHRS3 DHX15 DHX57 DIAPH2 DIPK1A DIS3L DISC1 DNAAF10 DNAAF5 DNAJA1 DNAJA3 DNAJC13 DNAJC3 DNAJC5 DNASE1L1 DNMT1 DOCK10 DOK2 DOK3 DORIP1 DPEP2 DPEP3 DPH3 DPP4 DPY19L3 DRC2 DSC1 DSC2 DSE DUS3L DUSP1 DUSP14 DUSP6 DYNC2I1 DYNLT5 DYRK2 E2F3 E2F5 E4F1 EBF1 ECE1 ECHDC2 ECM1 EDAR EDEM2 EEF2 EEIG1 EEPD1 EFEMP2 EHBP1 EHD1 EIF2AK3 EIF2AK4 EIF3A EIF3B EIF3E EIF3F EIF3G EIF3H EIF3M EIF4B EIF4E3 EIF4G3 EIF5B ELAPOR1 ELF1 ELMO2 ELOVL5 ELP2 ELP3 EMILIN2 EML4 ENO2 ENOPH1 ENOSF1 ENPP5 ENTPD1 ENTR1 ENY2 EP400 EPAS1 EPHA1 EPHA4 EPHB1 EPHX2 EPRS1 ERBB2 ERLIN1 ERMP1 ERO1A ETS1 ETV6 EXOC6 EXOSC10 EXOSC2 EXOSC5 EXOSC7 EXOSC8 EXOSC9 EXT1 F8 FAABTP FAM110B FAM20C FAM241A FAM43A FAM50B FAM53B FARS2 FASTKD2 FBL FBLN1 FBN2 FBXL5 FBXO21 FBXO30 FBXO31 FBXO32 FBXW2 FCAR FCER2 FCGBP FCRL3 FEM1C FES FFAR2 FGD4 FIG4 FKBP15 FLOT1 FLOT2 FLVCR2 FMNL3 FN3KRP FNBP1 FNBP4 FOLR3 FOSL2 FOXC1 FOXO1 FOXP1 FRY FTO FUBP3 FUT7 G0S2 G3BP1 G3BP2 G6PD GADD45B GADD45G GAL3ST4 GALK1 GALNS GALNT12 GALNT14 GALNT2 GALNT3 GALT GARRE1 GAS7 GATA2 GATA3 GBE1 GBGT1 GCA GCH1 GCLM GCN1 GCNT1 GDPD3 GEMIN4 GFM1 GGA2 GIMAP1 GIMAP6 GIMAP7 GIPC1 GJB6 GLIPR1 GLMN GLOD4 GLRX GLS GLT1D1 GM2A GNAI3 GNB2 GNB4 GNG5 GNPDA2 GNS GOLGA8A GPA33 GPAM GPD1L GPR160 GPR162 GPR27 GPR34 GPR68 GRAMD1A GRAP GRINA GRIP2 GRPEL2 GSN GSPT2 GSTO1 GSTP1 GTF2I GTPBP1 GTPBP4 GTPBP6 GTPBP8 GZMM H6PD HABP4 HACD2 HACD3 HACL1 HADH HAPSTR1 HCN4 HDAC4 HDC HEATR1 HEATR5B HEBP2 HECW2 HEG1 HERC2 HIBADH HIP1 HIP1R HLTF HLX HMGB2 HNRNPA0 HNRNPD HNRNPU HOMER3 HOOK1 HOPX HOXB2 HPCAL4 HPSE HRH2 HSD17B8 HSD3B7 HSDL2 HSF2 HSPA9 HTATIP2 HVCN1 HYAL2 HYCC2 IARS1 ID3 IDH1 IER3 IFITM2 IFT38 IFT74 IGF2BP3 IGFBP2 IGFBP3 IGFBP7 IGSF6 IGSF9B IKZF1 IKZF3 IKZF5 ILF3 IMP3 IMP4 IMPDH1 IMPDH2 INPP4B INPP5E INSC INTS9 IPO9 IQCB1 IRAG1 IRAG2 IRAK2 IRAK4 IRF8 IRS2 ISOC1 ITFG2 ITGA4 ITGA5 ITGA6 ITGA7 ITGAM ITGB1 ITM2A ITPKB ITPKC ITPR1 ITPR3 ITPRID2 JAK3 JARID2 JDP2 JMJD1C JMJD6 JOSD2 JUNB JUP KCND1 KCNE5 KCNJ15 KCNJ2 KCNMA1 KCTD21 KIAA0040 KIAA0753 KIAA1671 KIF1B KIF21A KIF5B KIF5C KIFAP3 KIT KLF12 KLHDC4 KLHDC8B KLHL20 KLHL22 KLHL24 KLHL3 KLHL8 KLRF1 KMT5A KREMEN1 KRI1 KRT72 KRT73 KYNU LACTB LAIR1 LAMC1 LARS1 LAS1L LAT2 LATS2 LBH LDHA LDLR LDLRAP1 LEPROTL1 LETMD1 LFNG LGALS2 LGALS8 LILRB4 LIMA1 LIMK2 LIPT1 LMNB1 LMTK2 LNPK LONRF3 LOXL3 LPAR5 LPCAT2 LPIN1 LPXN LRATD2 LRBA LRFN3 LRIG1 LRIG2 LRP10 LRPAP1 LRPPRC LRRC14 LRRFIP2 LRRN3 LSG1 LTV1 LUC7L LY86 LY9 LY96 LYAR LYRM1 LYSMD4 MACIR MAD1L1 MAD2L2 MADD MAF MAFB MAFG MAGED1 MAGEE1 MAGEH1 MAN1A1 MAN1C1 MAN2A2 MANSC1 MAP1LC3A MAP1LC3B MAP2K6 MAP3K11 MAP3K20 MAP3K4 MAP4K2 MAPKAPK2 MARCKS MARCKSL1 MARS2 MATK MBNL1 MBNL2 MBOAT2 MBOAT7 MBP MCCC1 MCM3 MCM7 MCOLN2 MCPH1 MCTP1 MCUB MDC1 MDFIC MEA1 MEF2A MEF2C MEF2D MEGF9 MEN1 MEPCE METAP1 METRNL METTL9 MEX3C MFAP3 MFN2 MFNG MGA MGAT1 MGMT MGST1 MICAL1 MIDN MIER1 MKNK1 MLKL MLLT10 MLLT11 MME MMP25 MOAP1 MORC2 MOSPD2 MOSPD3 MPDU1 MPEG1 MPHOSPH10 MPHOSPH9 MPP7 MPPE1 MRFAP1L1 MRM2 MRPL28 MRPL45 MRPS25 MRPS27 MRPS30 MRPS35 MRPS6 MRPS9 MS4A1 MS4A2 MS4A6A MSRA MSRB2 MSRB3 MT1E MT1F MT1G MT1X MT2A MTA1 MTF1 MTHFD2 MTMR3 MTO1 MTR MTRFR MTSS1 MTX1 MTX3 MUC1 MVP MXD3 MXRA7 MYBPC3 MYC MYD88 MYL6 MYO10 MYO9A MYOM2 N4BP1 N4BP2L1 NAE1 NANS NAP1L1 NAPEPLD NARF NARS1 NARS2 NAT1 NAT10 NBEAL2 NBN NCALD NCAM1 NCF4 NCOA7 NDE1 NDRG2 NDST1 NDST2 NDUFA1 NDUFAF1 NDUFB3 NECTIN2 NETO2 NEU1 NFE2 NFIL3 NFX1 NHERF1 NHS NIBAN2 NIBAN3 NIF3L1 NIPA1 NIT2 NKIRAS1 NKTR NLRP1 NLRP12 NMRAL1 NMT2 NOB1 NOC3L NOL11 NOL6 NONO NOP53 NPAT NQO2 NR2C2AP NRBP1 NRDC NSMCE4A NSUN2 NSUN6 NT5DC1 NT5E NTNG2 NTSR1 NUBPL NUCB1 NUCKS1 NUCLEOLIN NUDT16 NUDT21 NUP107 NUP160 NUP205 NUP210 NUP35 NUP54 NUP88 NUP93 NVL OAT OCIAD2 OFD1 OGFRL1 OGT OLIG2 ORAI2 ORMDL2 OSBPL10 OSBPL3 OSBPL7 OSCAR OSGEP OSGEPL1 OTULINL OXA1L OXCT1 P2RX1 P2RY10 P2RY8 PAAF1 PADI2 PADI4 PAFAH2 PAG1 PAM PAN2 PAQR7 PAQR8 PARP1 PARP15 PASK PATJ PBXIP1 PCBD2 PCCA PCID2 PCMT1 PCNT PCNX1 PCNX2 PCSK5 PCSK7 PCYOX1 PCYOX1L PDCD4 PDE3B PDE7A PDHB PDK3 PDLIM7 PDPR PDSS1 PDZD4 PDZD8 PEA15 PEBP1 PECAM1 PEF1 PEX13 PFAS PFKFB4 PGD PGK1 PGM1 PGM2 PHACTR4 PHC1 PHC2 PHF14 PHF21A PHOSPHO2 PHTF1 PI16 PID1 PIGB PIGP PIGU PIK3AP1 PIK3C2A PIK3C2B PIK3IP1 PIM3 PITPNC1 PJA1 PKIA PLA2G7 PLAC8 PLB1 PLCH2 PLD1 PLEKHA1 PLEKHB1 PLEKHF1 PLEKHG3 PLEKHO1 PLEKHO2 PLOD1 PLP2 PLPP2 PMAIP1 PNMA3 PNPLA1 PNPLA6 POGLUT3 POLG2 POLR1C POLR1E POLR3H POMP POP5 PPAT PPIE PPIH PPIL3 PPM1F PPM1K PPM1M PPP1CC PPP1R10 PPP1R13B PPP1R16B PPP1R2 PPP1R3B PPP1R3D PPP2R2B PPP2R5A PPRC1 PPTC7 PRKAG1 PRKAR2A PRKCD PRKCH PRKDC PRKRA PRMT3 PRMT5 PRMT6 PRPF19 PRPF8 PRPS1 PRR13 PRRC1 PRSS23 PRSS33 PSENEN PSG3 PSIP1 PSMA2 PSMA4 PSMB3 PSTPIP2 PTCD2 PTCH1 PTEN PTGES PTPN2 PTPN4 PTPRJ PURA PUS3 PWP1 PXK PYCARD PYGL PYHIN1 QPCT QSOX1 QTMAN RAB11FIP1 RAB11FIP3 RAB11FIP4 RAB1A RAB20 RAB22A RAB24 RAB27A RAB2A RAB31 RAB32 RAB33B RAB37 RAB40B RABAC1 RABGEF1 RAD21 RAD50 RADX RALB RALGDS RAP2C RAPGEF1 RAPGEFL1 RASA3 RASGRP4 RASSF1 RB1 RBBP7 RBL2 RBM14 RBM25 RBM26 RBM4 RBM4B RBMS1 RCAN3 RCC2 RCHY1 RCN2 RCVRN RDH13 RECK RENBP REPIN1 REV1 REXO4 RFC5 RFTN1 RGL1 RGS19 RHBDD2 RHBDF2 RHOF RHOG RHOT1 RIC8B RILPL2 RIN3 RIOX1 RIT1 RMI1 RNASE4 RNASE6 RNASEH1 RNASEH2B RNF125 RNF135 RNF144B RNF146 RNF149 RNF157 RNF214 RNF216 RNF24 RNFT1 ROPN1L RP2 RP9 RPA1 RPA2 RPA4 RPAP2 RPAP3 RPGR RPGRIP1 RPL14 RPL15 RPL18 RPL22 RPL3 RPL32 RPL36 RPL38 RPLP0 RPS16 RPS19 RPS23 RPS3 RPS4X RPS5 RPS6 RPS6KA1 RPS6KA5 RPUSD2 RPUSD4 RRAGC RRAGD RRAS RRAS2 RRN3 RRP15 RRP1B RSAD1 RSBN1L RSL1D1 RTL6 RTN1 RTN4 RTTN RUFY3 RUNX2 RUSF1 RUVBL1 RYK SACS SAMD3 SAMD8 SAP30 SAR1B SARM1 SARS2 SAT1 SATB1 SBF2 SBK1 SBNO2 SCAMP3 SCAP SCCPDH SCML1 SCML4 SCN9A SCPEP1 SCRN1 SCYL2 SDAD1 SDF2 SDHAF3 SDHC SEC22B SEC31B SELENOM SELL SEPHS2 SERINC2 SERPINA1 SERPINB10 SERPINB2 SERPINB8 SERTAD1 SERTAD3 SESN2 SESTD1 SETDB2 SF3A1 SF3A2 SF3A3 SF3B3 SFI1 SFMBT1 SFMBT2 SFT2D1 SFT2D2 SFXN5 SGMS2 SGSM2 SH2B2 SH2D2A SH3BP5L SH3GLB1 SH3KBP1 SH3PXD2B SH3YL1 SHKBP1 SHLD2 SHOC1 SHPRH SIDT1 SIGIRR SIGLEC5 SIGLEC8 SIGLEC9 SIL1 SIN3A SIRAL2 SIRPA SIRPB1 SIRPD SIRPG SIRT1 SIT1 SKAP2 SLA SLAMF1 SLAMF6 SLBP SLC12A2 SLC12A9 SLC16A10 SLC22A15 SLC22A4 SLC23A2 SLC25A15 SLC25A17 SLC25A23 SLC25A24 SLC25A28 SLC25A36 SLC25A40 SLC25A43 SLC25A5 SLC26A6 SLC26A8 SLC27A1 SLC29A1 SLC2A3 SLC36A1 SLC36A4 SLC37A3 SLC38A1 SLC39A1 SLC39A10 SLC39A6 SLC39A8 SLC41A3 SLC44A1 SLC45A3 SLC46A2 SLC49A4 SLC4A7 SLC66A3 SLC67A2 SLC68A1 SLC71A2 SLC7A6 SLC9A8 SLC9D1 SLCO4A1 SLCO4C1 SLFN13 SLITRK4 SMAD3 SMAD4 SMAD5 SMAD7 SMARCAD1 SMARCC1 SMARCD3 SMPD3 SMYD2 SMYD3 SMYD4 SNRPD3 SNX20 SNX25 SORBS3 SP100 SP4 SPA17 SPCS3 SPI1 SPIN3 SPN SPNS3 SPPL2A SPRED1 SPTAN1 SPTLC2 SQOR SRFBP1 SRGAP1 SRP19 SRPK1 SRPK2 SRRM1 SRRM2 SSBP2 SSRP1 ST14 ST3GAL2 ST3GAL4 ST3GAL5 ST6GAL1 ST8SIA1 STAB1 STARD3NL STAT4 STBD1 STEAP3 STIM2 STK16 STK3 STK39 STOM STRBP STX10 STX11 STXBP2 STYXL1 SUCLG2 SULF2 SUMF2 SYCP2 SYN2 SYNE2 SYTL2 TAF13 TAF15 TAF1B TAF4 TARBP1 TARDBP TBC1D14 TBC1D2 TBC1D4 TBC1D7 TBC1D9 TBKBP1 TBX21 TC2N TCEA2 TCEA3 TCERG1 TCF25 TCF7 TCL1A TCN1 TCN2 TCTN1 TDP1 TDRD3 TEX10 TFB1M TFE3 TFF3 TGFBI TGFBRAP1 TGIF2 THNSL1 THOC1 THOC5 THUMPD1 TIAM1 TIAM2 TIFA TIMP2 TIPARP TIPE1 TIPE3 TKTL1 TLE5 TMC4 TMC6 TMC8 TMCC1 TMEM106B TMEM109 TMEM11 TMEM116 TMEM120A TMEM121B TMEM144 TMEM14A TMEM154 TMEM156 TMEM165 TMEM169 TMEM176A TMEM176B TMEM18 TMEM181 TMEM185B TMEM209 TMEM267 TMEM33 TMEM42 TMEM51 TMEM88 TMEM91 TMLHE TMOD3 TMTC1 TMUB2 TNFAIP6 TNFAIP8 TNIK TNNI2 TNPO3 TOLLIP TOM1 TOMM20 TOMM40L TOMM70 TOP2B TOP6BL TOR1A TOR1AIP2 TOX TP53I11 TP53I13 TP53I3 TPD52L2 TPK1 TPP2 TPST1 TRAF1 TRAF3IP2 TRAF5 TRAPPC6A TRAT1 TREML2 TRERF1 TRIB1 TRIB2 TRIM25 TRIM32 TRIM44 TRIM68 TRIT1 TRMT11 TRPM2 TRPM6 TRPS1 TRRAP TSC22D4 TSEN2 TSEN34 TSEN54 TSHZ1 TSHZ2 TSLIG1 TSPAN13 TSPAN14 TSPAN18 TSPAN3 TSPAN32 TSPO TSPYL1 TSPYL2 TSR2 TTC12 TTC16 TTC19 TTC27 TTC31 TTF2 TTYH2 TUBA1A TUBGCP4 TUBGCP5 TUBGCP6 TULP4 TWF1 TXN TXNDC17 TXNIP TYSND1 TYW3 UBAP2 UBE2G2 UBE2J1 UBE2Q2 UBIAD1 UBL5 UBQLN4 UBTD1 UFSP2 UHRF2 UNG UPB1 UPF3A UPRT USP10 USP11 USP13 USP24 USP36 USPL1 UST UTP15 UTP6 VAMP3 VAMP7 VAPA VASP VEZT VMA22 VNN2 VPS13A VPS13C VPS25 VPS54 VSIG4 VSIR VSTM1 WASHC3 WBP11 WDCP WDFY3 WDR19 WDR36 WDR54 WDR59 WDR6 WDR73 WDR74 WDR75 WDR82 WIPF1 WIPI1 WSB1 WSB2 WWP1 XPC XPO4 XPO5 XYLT1 YIPF1 YIPF4 YPEL1 YWHAE YWHAQ ZBTB16 ZBTB20 ZBTB24 ZBTB25 ZBTB4 ZBTB40 ZBTB9 ZC3H14 ZC3H3 ZC3H8 ZCCHC7 ZDHHC12 ZDHHC14 ZDHHC20 ZDHHC23 ZDHHC3 ZDHHC8 ZFAND1 ZFP14 ZFP3 ZFP36L2 ZHX2 ZMAT5 ZMIZ1 ZMPSTE24 ZMYM3 ZMYM6 ZMYND11 ZMYND15 ZNF101 ZNF134 ZNF146 ZNF154 ZNF17 ZNF211 ZNF217 ZNF230 ZNF234 ZNF248 ZNF25 ZNF256 ZNF26 ZNF266 ZNF275 ZNF281 ZNF282 ZNF3 ZNF30 ZNF302 ZNF319 ZNF320 ZNF329 ZNF337 ZNF33B ZNF362 ZNF366 ZNF395 ZNF429 ZNF431 ZNF438 ZNF439 ZNF467 ZNF512 ZNF514 ZNF529 ZNF540 ZNF548 ZNF550 ZNF559 ZNF573 ZNF600 ZNF614 ZNF652 ZNF680 ZNF683 ZNF689 ZNF766 ZNF786 ZNF787 ZNF789 ZNF792 ZNF827 ZNF83 ZNF831 ZNF91 ZNHIT1 ZSCAN18 ZSWIM6 ZZZ3

Column: 12864_2023_9896_MOESM4_ESM.xlsx-vennData_LFC1-Immport_database
Caption: and 2090 key module genes. As shown in Fig. 5A,36 IRDEGs were identified—Supplementary material **4**  Additional file 4
Genes (1149): A2M ABCC4 ACKR1 ACKR3 ACO1 ACTA1 ACTG1 ACVR1C ACVR2B ACVRL1 ADAR ADCYAP1R1 ADIPOQ ADIPOR1 ADIPOR2 ADM2 ADRB1 ADRM1 AEN AGER AGRP AGT AGTR1 AGTR2 AIMP1 AKT2 AKT3 ALB AMBN AMELX AMH AMHR2 ANGPT1 ANGPT4 ANGPTL1 ANGPTL2 ANGPTL3 ANGPTL4 ANGPTL5 ANGPTL6 ANGPTL7 ANOS1 ANXA6 AP3B1 APLN APLNR APOBEC3A APOBEC3C APOBEC3F APOBEC3G APOBEC3H APOD APOH APOM AR ARAF AREG ARG2 ARRB1 ARTN AVP AVPR1A AVPR1B AVPR2 AZGP1 AZU1 B2M BCL10 BCL3 BDNF BECN1 BID BIRC5 BLNK BMP1 BMP10 BMP15 BMP2 BMP3 BMP4 BMP5 BMP6 BMP7 BMP8A BMP8B BMPR1A BMPR1B BMPR2 BPI BPIFA1 BPIFA2 BPIFA3 BPIFB1 BPIFB2 BPIFB3 BPIFB4 BPIFB6 BPIFC BRAF BRD8 BST2 BTC BTK C3 C5 C5AR1 C5AR2 C8G CACYBP CALCA CALCB CALCR CALCRL CALR CAMP CANX CASP3 CAT CBL CBLC CCK CCL1 CCL11 CCL13 CCL14 CCL15 CCL16 CCL17 CCL18 CCL19 CCL2 CCL20 CCL21 CCL22 CCL23 CCL24 CCL25 CCL26 CCL27 CCL3 CCL3L1 CCL3L3 CCL4 CCL4L1 CCL4L2 CCL7 CCL8 CCN1 CCN2 CCR10 CCR5 CCR8 CCR9 CCRL2 CD19 CD1A CD1B CD1D CD1E CD209 CD320 CD40 CD48 CD70 CDC42 CDH1 CDK4 CDNF CELA1 CER1 CETP CGA CGB1 CGB2 CGB5 CGB7 CGB8 CHGA CHGB CHIT1 CHP2 CLCF1 CLDN4 CLEC11A CLEC4M CMA1 CMKLR1 CMTM3 CMTM5 CMTM7 CNTF CNTFR COLEC10 COLEC12 CORT CRABP1 CRABP2 CREB1 CRH CRHR1 CRHR2 CRIM1 CRIPTO CRIPTO3 CRLF1 CRLF2 CRLF3 CRP CSF1 CSF2 CSF2RA CSF2RB CSF3 CSF3R CSH1 CSH2 CSHL1 CSK CSPG5 CSRP1 CST4 CTF1 CTSB CTSE CTSG CTSL CTSS CX3CL1 CXCL1 CXCL10 CXCL11 CXCL12 CXCL13 CXCL14 CXCL17 CXCL2 CXCL3 CXCL5 CXCL6 CXCL8 CXCL9 CXCR2 CYLD CYSLTR1 CYSLTR2 DAXX DCD DCK DDX17 DEFA1 DEFA3 DEFA4 DEFA5 DEFA6 DEFB1 DEFB103A DEFB103B DEFB104A DEFB104B DEFB105A DEFB105B DEFB106A DEFB106B DEFB107A DEFB107B DEFB108B DEFB110 DEFB112 DEFB113 DEFB114 DEFB115 DEFB116 DEFB118 DEFB119 DEFB121 DEFB123 DEFB124 DEFB125 DEFB126 DEFB127 DEFB128 DEFB129 DEFB130A DEFB131A DEFB132 DEFB134 DEFB136 DEFB4B DES DHX58 DKK1 DLL4 DMBT1 DUOX1 DUOX2 ECD ECPAS EDN1 EDN2 EDN3 EDNRA EDNRB EED EGF EGFR EIF2AK2 ELANE ELN ENG EPGN EPO EPOR EPPIN ERAP1 ERAP2 EREG ESM1 ESR1 ESR2 ESRRA ESRRB ESRRG F2R F2RL1 FABP12 FABP2 FABP3 FABP4 FABP5 FABP6 FABP7 FABP9 FAM3B FAM3C FAM3D FAS FCGR2B FCGR3A FCGR3B FCGRT FCN2 FGA FGF1 FGF10 FGF11 FGF12 FGF14 FGF16 FGF17 FGF18 FGF19 FGF2 FGF20 FGF21 FGF22 FGF23 FGF3 FGF4 FGF5 FGF6 FGF7 FGF8 FGF9 FGFR1 FGFR2 FGFR3 FGFR4 FGFRL1 FIGNL2 FLT1 FLT4 FOS FSHB FSHR FURIN GAL GALP GALR2 GALR3 GAST GBP2 GCG GCGR GDF1 GDF10 GDF11 GDF15 GDF2 GDF3 GDF5 GDF6 GDF7 GDF9 GDNF GFAP GH1 GH2 GHR GHRH GHRHR GHRL GHSR GIP GIPR GKN1 GLP1R GLP2R GNAI1 GNRH1 GNRH2 GNRHR GPER1 GPHA2 GPHB5 GPI GPR17 GPR32 GPR33 GRAP2 GRB2 GREM1 GREM2 GRK2 GRP GSK3B GUCA2A HAMP HCST HDAC1 HDGF HDGFL3 HFE HJV HLA-A HLA-B HLA-C HLA-DQA2 HLA-DRB1 HLA-DRB3 HLA-DRB4 HLA-DRB5 HLA-E HLA-F HLA-G HMGB1 HNF4A HNF4G HRAS HRG HSP90AA1 HSP90AB1 HSPA1A HSPA1B HSPA1L HSPA2 HSPA4 HSPA5 HSPA6 HSPA8 HTN1 HTN3 HTR1A HTR3A HTR3B HTR3C HTR3D HTR3E IAPP IDO1 IFI30 IFIH1 IFITM1 IFNA1 IFNA10 IFNA13 IFNA14 IFNA16 IFNA17 IFNA2 IFNA21 IFNA4 IFNA5 IFNA6 IFNA7 IFNA8 IFNAR2 IFNB1 IFNE IFNG IFNK IFNL1 IFNL2 IFNL3 IFNLR1 IFNW1 IGF1 IGF1R IGF2 IGF2R IGH IGK IGL IKBKB IKBKE IKBKG IL10 IL11 IL12A IL12B IL12RB1 IL12RB2 IL13 IL13RA1 IL13RA2 IL15 IL15RA IL17A IL17B IL17C IL17D IL17F IL17RB IL17RC IL17RD IL17RE IL18 IL19 IL1A IL2 IL20 IL20RA IL20RB IL21 IL21R IL22 IL22RA1 IL22RA2 IL23R IL24 IL25 IL26 IL27 IL2RA IL2RB IL2RG IL3 IL31 IL31RA IL33 IL33R IL34 IL36A IL36B IL36G IL36R IL36RN IL37 IL38 IL3RA IL4 IL5 IL6 IL6R IL6ST IL7 IL9 IL9R ILK INHA INHBA INHBC INHBE INPP5D INS INS-IGF2 INSL4 INSL5 INSL6 INSR IREB2 IRF1 IRF3 IRF5 IRF7 IRF9 ISG15 ISG20 ISG20L2 ITGAL ITGAV ITGB2 JAG2 JUN JUND KCNH2 KDR KIR2DL2 KIR2DL3 KIR2DL4 KIR2DL5A KIR2DS1 KIR2DS3 KIR2DS4 KIR2DS5 KIR3DL1 KIR3DL2 KIR3DL3 KITLG KLKB1 KLRC1 KLRC2 KLRC4 KLRK1 KNG1 KRAS LACRT LALBA LBP LCN1 LCN10 LCN12 LCN15 LCN6 LCN8 LCN9 LCNL1 LCP2 LEAP2 LECT2 LEFTY1 LEFTY2 LEP LEPR LGMN LGR4 LGR5 LHB LHCGR LIF LIFR LIMS1 LMBR1 LMBR1L LOC102723407 LOC102724971 LOC105379528 LPA LRP1 LRSAM1 LTB4R2 LTBP1 LTBP2 LTBP4 LYN LYZ MANF MAP2K1 MAP2K2 MAP3K8 MAPK1 MAPK3 MAPK8 MAPT MASP1 MASP2 MAVS MBL2 MC1R MC2R MC3R MC4R MCHR1 MCHR2 MDK MET MIA MICA MICB MIF MLN MLNR MMP12 MPL MPO MSR1 MSTN MTNR1A MTNR1B MUC4 MUC5AC MX1 MX2 MYDGF NAMPT NCK1 NCK2 NCOR2 NCR1 NCR2 NDP NDRG1 NENF NEO1 NFAT5 NFATC1 NFATC2 NFATC4 NFKB1 NFKBIB NFKBIE NFYA NFYB NFYC NGF NGFR NLRX1 NMB NMBR NOD1 NOD2 NODAL NOS1 NOS2 NOX1 NOX3 NOX4 NOX5 NPFF NPPA NPPB NPPC NPR1 NPR3 NPY NR0B1 NR0B2 NR1D1 NR1H2 NR1H3 NR1H4 NR1I2 NR1I3 NR2C1 NR2C2 NR2E3 NR2F1 NR2F2 NR2F6 NR3C1 NR4A1 NR4A2 NR4A3 NR5A1 NR5A2 NR6A1 NRG1 NRG2 NRG3 NRG4 NRP1 NRP2 NRTN NTF3 NTF4 NTS NUDT6 OAS1 OASL OBP2A OBP2B OGN OLR1 OPRD1 OPRK1 OPRM1 ORM2 OSGIN1 OSMR OSTN OXT OXTR PAEP PAK1 PAK2 PAK3 PAK4 PAK5 PAK6 PCSK1 PCSK2 PDCD1 PDF PDGFA PDGFB PDGFRA PDGFRB PDGFRL PDIA2 PDIA3 PDK1 PDYN PENK PF4 PF4V1 PGC PGF PGLYRP2 PGLYRP3 PGLYRP4 PGR PGRMC2 PI15 PI3 PIK3CA PIK3CD PIK3CG PIK3R2 PIK3R3 PIK3R5 PLA2G2A PLAU PLCG2 PLTP PLXNA1 PLXNA2 PLXNA3 PLXNA4 PLXNB1 PLXNB2 PLXNB3 PLXNC1 PLXND1 PMCH PML PMP2 PNOC POMC PPARA PPARD PPBP PPP3CA PPP3CB PPP3R1 PPP3R2 PPP4C PPY PRDX1 PRDX2 PRKCA PRKCB PRKCG PRL PRLH PRLHR PRLR PROC PROCR PROK1 PRTN3 PSMB8 PSMC1 PSMC2 PSMC3 PSMC4 PSMC5 PSMC6 PSMD1 PSMD10 PSMD11 PSMD13 PSMD14 PSMD2 PSMD3 PSMD4 PSMD5 PSMD6 PSMD7 PSMD8 PSME1 PSME2 PSME3 PSPN PTAFR PTGDR2 PTGER1 PTGER2 PTGER3 PTGFR PTH PTH1R PTH2 PTH2R PTHLH PTK2 PTK2B PTN PTPN11 PTPN6 PTPRC PTX3 PYY QRFP R3HDML RABEP2 RAC1 RAC2 RAC3 RAET1E RAET1G RAET1L RAF1 RARA RARB RARG RBP1 RBP2 RBP4 RBP5 RBP7 REG1A REG3G RELA RETNLB RFX5 RFXANK RFXAP RHOA RIGI RLN1 RLN2 RLN3 RNASE2 RNASE3 RNASE7 ROBO1 ROBO2 ROBO3 RORB RSAD2 RXFP1 RXFP2 RXFP3 RXRA RXRB RXRG S100A1 S100A10 S100A13 S100A14 S100A16 S100A2 S100A3 S100A5 S100A7 S100A7A S100B S100G S100Z S1PR1 S1PR2 SAA1 SAA2 SBDS SCG2 SCGB3A1 SCT SCTR SDC1 SDC2 SDC3 SDC4 SECTM1 SEMA3A SEMA3B SEMA3C SEMA3D SEMA3E SEMA3F SEMA3G SEMA4C SEMA4G SEMA5A SEMA5B SEMA6A SEMA6C SEMA6D SEMA7A SEMG1 SEMG2 SERPINA3 SERPIND1 SFTPA1 SFTPA2 SFTPD SH3BP2 SHC1 SHC2 SHC3 SHC4 SKIC2 SLC10A2 SLC22A17 SLC29A3 SLIT1 SLIT2 SLURP1 SOCS1 SOD1 SOS1 SP1 SPAG11A SPAG11B SPINK5 SPP1 SRC SST SSTR1 SSTR2 SSTR5 STAB2 STAT1 STAT3 STC1 STC2 STING1 SYK SYTL1 TAC1 TACR1 TAFA1 TAFA2 TAFA3 TAFA4 TAFA5 TANK TAP1 TAP2 TAPBP TAPBPL TBK1 TCHHL1 TEC TEK TFR2 TFRC TG TGFB1 TGFB2 TGFB3 TGFBR1 TGFBR2 THBS1 THPO THRA THRB TIE1 TINAGL1 TK2 TKFC TLR1 TLR3 TMPRSS6 TMSB10 TMSB15A TMSB15B TMSB4X TMSB4Y TNC TNF TNFRSF10A TNFRSF10B TNFRSF10C TNFRSF10D TNFRSF11A TNFRSF11B TNFRSF12A TNFRSF13B TNFRSF13C TNFRSF14 TNFRSF17 TNFRSF18 TNFRSF19 TNFRSF1B TNFRSF21 TNFRSF4 TNFRSF6B TNFRSF8 TNFRSF9 TNFSF10 TNFSF11 TNFSF12 TNFSF13B TNFSF14 TNFSF15 TNFSF18 TNFSF4 TNFSF8 TNFSF9 TOR2A TPM2 TPT1 TRAF3 TRH TRHR TRIM22 TRIM27 TRIM5 TRPC4AP TSHB TSHR TSLP TUBB3 TXLNA TYK2 TYMP TYROBP UBR1 UBXN1 UCN UCN2 UCN3 ULBP1 ULBP2 ULBP3 UMODL1 UNC93B1 UTS2 UTS2B VAV1 VAV2 VAV3 VCAM1 VDR VEGFA VEGFC VEGFD VGF VIM VIP VIPR2 VTN WFDC2 WFIKKN1 WNT5A XCL1 XCL2 XCR1 ZC3HAV1 ZC3HAV1L
